Paper: PMC9396045
Gene lists read by software from the paper's tables and supplementary files (Rummagene). Names were converted to human gene symbols, whatever the organism studied; row order is not kept.

Column: main.nxml--Gene
Caption: by ascertaining the overexpression of AML genomic signatures in comparison to the corresponding control (**Table 2**)  Differential gene expression of well-known genetic signatures in AMLRUNX1CBFBFLT3NPM1CEBPA
Genes (5): FLT3, RUNX1, CEBPA, CBFB, NPM1
